Gene lists read by software from the paper's tables and supplementary files (Rummagene). Names were converted to human gene symbols, whatever the organism studied; row order is not kept.

Genes (245): PLP1, RIMKLB, KBTBD8, LRIT3, SLC9A9, FOXF2, IYD, R3HDM4, DGKE, CPAP, GIMAP1-GIMAP5, MMP8, DENND11, MPP7, LIPI, CEP85, ELP6, ASTN2, TIFA, PROSER3, SYT12, CRACD, SLC25A18, FBXL16, CSMD3, TMEM196, CA9, LACC1, NR5A2, TRIP13, TMEM129, LHCGR, SPOUT1, PARVG, ZNF438, CLDN12, TRMT44, TRPC1, PRRC1, KHDC1, IL18R1, INPP4B, VXN, PGAP6, CAAP1, SERPINB2, HTR2A, SETDB2, KRT23, NAIP, DSN1, MAP3K13, ZNF761, CEP164, MS4A4A, IGFBP5, ACP3, CEP70, FAT3, ZC3H6, SLC12A6, ANO7, TAS2R20, OLFM4, CD74, IQCJ, RGS1, DDX25, ECT2L, CRB2, LCK, KIAA0825, SCARB1, TESPA1, PARPBP, HS3ST3A1, CSPP1, CRPPA, SYS1, EDNRB, SWSAP1, RALGAPA1, ADH7, CD86, PNMA5, CYP1B1, TRDN, FGF13, EMCN, NAP1L2, MAPK11, NT5C3A, ARHGEF12, CAPN15, ALDOB, FILIP1L, SERPINA5, SCN3A, ZNF286A, LRP2BP, C2CD4B, C6, CLXN, NMI, FGG, KCNS2, GJB3, C8B, CEMIP2, BLMH, LIMCH1, SGCD, RAB25, CHD7, DPP3, TC2N, DRC11, SERPINB11, NDUFAF6, DET1, MNX1, SLC4A3, TAAR5, DSC2, KLHL9, CLEC1A, PHF20, CRNKL1, PCDHB15, DRG2, CNOT8, KNG1, DPY19L2, C9orf40, TPD52, DNAAF6, WIPI2, CPM, SCLT1, SLC15A5, DDX19B, TRIQK, NUDT14, ARL14, KIF20B, CCR1, PKDCC, CLEC5A, GRIP2, DNAH7, CENPK, PTCD2, ARL6IP6, CDAN1, EHHADH, ATPSCKMT, MYBL1, YTHDC2, TOMM22, FAM53C, LRRN4, VIP, ACACA, MASTL, POLR3G, TPD52L3, SF3B4, GLRX3, IGF2BP3, ZSWIM1, TET3, TFEC, CAMK1D, TMEM236, MRPL47, SLC35F2, CD48, ST8SIA3, WDR47, CAV2, MAP7D2, NIPAL4, HAVCR2, ELOVL7, KMO, EEF1AKMT2, B3GALT6, SERTAD4, MITF, HAUS6, CALHM5, UNC13C, SHLD2, NR1I2, HORMAD1, POLR1D, PRR11, ALG6, ZNF605, VTI1A, GABRR1, TYRP1, DPP6, ZDBF2, CHSY3, PDE7A, SOX11, INA, MAGEB16, MAGOHB, LSM5, CCDC43, FOXQ1, FAM43A, CDV3, SLC25A21, SGTB, ELAPOR2, L3HYPDH, G0S2, ZNF616, ZNF563, SDHAF3, MCTP2, NETO1, FCGR2A, FIBIN, NANP, FETUB, TUBD1, CD46, C9, HAUS5, FBXO47, CCDC152, GSDME, MTRF1, OAZ3, SAMD9L, ZNF580, UBXN2B, FAM222B, MGAT4A, SCN2A, GCSAM
Column: srep39238-s2.xls-Down-regulated_miRNA_prediction-Unnamed_4
Caption: Supplementary Dataset 2

Genes (275): THSD7B, ACER2, MAP6D1, KLK9, ELAVL3, TP63, FMR1NB, OLIG2, FOXI2, GIMAP1, BSPRY, TP73, TMEM178B, MAPK11, CNOT8, LHFPL3, FEZF1, GRM1, MYOCD, PAX8, CEP70, MPP7, SLAMF6, HAUS6, CCR1, ARHGEF37, KLB, FOXG1, GPRIN2, ELN, DIP2C, MAGOHB, SIM2, NRG4, KRT23, TMEM40, HCRTR2, NTM, TRIQK, MYBL1, MYT1L, C17orf100, ATP2B2, GBX2, RIMS2, CCDC85C, TMEM25, CC2D1B, MAP7D2, TPD52L3, CHD7, CAAP1, PCDH20, IL10, NETO1, LRRN4, CPM, DMBX1, CFAP44, IBA57, JRK, GALNT11, KRTAP24-1, GTF2H2, ERBB4, ACP3, SLC5A6, CCDC43, MAG, SZRD1, CLEC2L, TRIM67, ZNF563, DDX43, CRNKL1, TIFA, ATP6V1G2, TPRG1, SETDB2, EMCN, CASP14, TNFSF14, NUDT14, GEMIN8, MS4A2, TTN, GSDME, IL18R1, KMO, UHMK1, STK33, KLK14, SDK2, CYP1B1, SYS1, ZNF580, VSX2, ANKRD35, ZBTB46, CEP164, CYS1, TRIM50, MB, MTERF4, CAMK1D, NCAN, SLIT1, ASTN2, FFAR2, MINAR1, FOXP2, KRT77, CLEC1A, TMTC4, SCNN1G, KIAA0825, SNX20, STMN2, RNF222, PTHLH, FAIM2, C3orf80, ENTREP2, HAUS5, RYBP, PNMA5, CDV3, FGF13, GJA4, CRHR1, MGAT5B, SCARA5, ELOVL7, KRTAP4-11, SLC4A3, DRC11, FUT4, EPHA8, CDCP2, CLEC5A, ATCAY, ACE2, TFEC, NPAS3, CLCA4, TRPC7, KRTAP17-1, DET1, MNX1, ZNF879, ADAMTS17, SLC35D3, COG3, KCTD19, ATPSCKMT, ZNF286A, MANSC4, GJB1, LMBR1, ATP6V0A2, DGKE, HLA-DQA1, DAO, PRR11, GFRA3, RXFP3, ELF4, MC1R, DNAH12, CGA, AP1M2, NOS1AP, CASR, TMEM8B, WDR47, MMRN2, ASCL1, CALHM5, OPCML, SLC6A15, GABRR1, NAIP, PROM2, CHSY3, ABCA9, VIPR1, SP8, LSM5, FOXF2, TFF3, FGG, SNTN, FERMT1, SLC6A1, MASTL, RIIAD1, ST8SIA3, PRSS33, PRAP1, SERPINA7, CAPN15, ALG6, IL17A, SLITRK1, TMEM236, FILIP1L, LILRB3, SCLT1, NRSN2, FAM53C, DIO1, MUC20, DEGS2, DENND11, ZNF761, CLXN, IYD, F2RL3, GPHA2, MTRF1, LIPI, KIF6, RIMKLB, PAG1, MCIDAS, GCSAM, PCDHA11, ARC, NSG2, SPIB, NAALADL1, RAB42, SGTB, PLD5, SLITRK6, GLYCTK, DIRAS1, CSPP1, IL17RB, CALHM1, MCTP2, C2CD4B, LDB2, ANO7, UBXN2B, IGFBP5, TUBB1, KY, SCN3A, BCL11B, DDX25, PCDHB15, CPAP, VXN, PBLD, HPCA, SLITRK4, F7, KIF20B, CCDC3, PDZK1IP1, CDAN1, CNTN2, MYOM3, ELAPOR2, ST8SIA2, P2RX6, KCNT1, SERPIND1, DDI1, FFAR4, TET3, UNC13A, SLC7A14, FIBIN
Column: srep39238-s1.xls-Up-regulated_miRNA_prediction-Unnamed_4
Caption: Supplementary Dataset 1

Paper: PMC5157014
